Paper: PMC8188558
Gene lists read by software from the paper's tables and supplementary files (Rummagene). Names were converted to human gene symbols, whatever the organism studied; row order is not kept.

Column: Table_3.XLSX-all_sample-Unnamed_2
Caption: A total of **3**  The list of the proteins interacting with EspF-C protein  Click here for additional data file
Genes (87): ACTB ANXA2 ATAD3B ATP1A3 CCDC77 CCT5 CLTC COPA CSF2RB CUL9 CYFIP2 DCD DCTN1 DEFA1 DHCR7 DHX15 DHX9 DSG1 DSG2 DSP EEF1A2 EPB41L2 EPRS1 FNDC3A GRHL3 H1-3 HDGFL2 HNRNPK HNRNPU HSP90AA1 HSP90AB1 HSP90B1 HSPA9 HSPD1 KPRP KRT1 KRT10 KRT14 KRT16 KRT19 KRT2 KRT5 KRT6A KRT6B KRT8 KRT80 KRT9 LDHA LRPPRC MAP4 MYH10 MYH9 MYO6 NEMF NOMO1 NPM1 NUCLEOLIN PDIA3 PFAS PHGDH PRDX1 RBM26 RPL19 RPL8 RPN1 RPS14 RPS3A SEC31A SEC61A1 SF3B1 SF3B2 SLC25A3 SLC3A2 SNRNP70 SNX18 TF TPI1 TPX2 TRIM56 TUBA1C TUBB TUBB4B TUFM UBE2NL VCL VIM YWHAZ
